Gene lists read by software from the paper's tables and supplementary files (Rummagene). Names were converted to human gene symbols, whatever the organism studied; row order is not kept.

Genes (849): MYO7A EPS8 CACNA2D1 KLF11 POMGNT2 COL4A6 PDHA1 TMEM43 CD3E LDB3 GATAD1 SLITRK6 PRSS1 WAS WRAP53 EPS8L2 TGFBR2 ZNF292 ZEB2 CLPP TGFB3 MYOZ2 NDUFA1 NF1 CTF1 DIAPH3 SMARCA1 HAAO TBL1XR1 AKAP9 TIMM8A ANO6 POLD1 ST3GAL3 TSFM CASQ2 PDZD7 LAMA4 ANKRD1 LRPPRC SLC26A2 GRXCR1 CHD7 ANKRD11 TSC2 KCNB1 CDH1 PTS ZNF81 ADGRV1 FMR1 ALDH4A1 BCAT2 TGFB2 TRIOBP BARD1 LMOD3 OTOGL SLC25A4 EDN3 MRPS34 ESRRB AGPS KCNH2 LITAF MEGF10 GTPBP3 XPA PCSK9 FGD1 PET117 RET FXN COL9A3 NADK2 GPSM2 SARDH ETFA FAN1 NDP JUP TSPAN7 SLC44A4 GSDME RIT1 EYA4 GFI1B DDX3X NUBPL OTC LPIN1 SLC17A8 DSPP MYO1F NF2 PLP1 GLDC ILDR1 AXIN2 SMAD2 HPD SLC6A8 RAB28 DNMT1 ALG13 CDKN2A PYCR1 NDUFS8 PRKAR1A PRDM16 FOXP1 AASS MLH3 NEB DYSF PTEN GPC3 SHOC2 FANCC COL4A5 BCL11A ALG9 HEXA TTN PHF6 MCCC2 KIT HIBCH FGF3 GP1BB DDX41 ANKRD26 TERT MYO3A XRCC4 SCN5A DES MEF2C NIPBL PEX16 RPS20 GSS RBM8A MMACHC CHD2 NARS2 GFM2 RHBDF2 KIF1A STRC ILK RAF1 RPE65 LHFPL5 TUBB4B GFM1 SCN2A COL9A1 RECQL GABRB3 MYH9 PKP2 COL11A2 ALDH6A1 CBS PAX3 ACAD9 CHD1L ABCG8 MID1 TSPEAR CD164 CFL2 RPS6KA3 CNTNAP2 SLC9A6 TRIM63 ARHGEF9 NLGN4X ERCC4 MSX2 ACADSB PTCH1 TAT SGCG NSD1 PCCA YARS1 MYO18B GSTZ1 RRAS2 CHEK2 SNTA1 CDKN1B PPP1CB NDUFA2 GRHL2 TBC1D24 GAA TTC19 NDUFS3 DLD ALG8 RASGRP2 GRIN2D SHANK2 ATP7A SCN8A FLCN BCS1L MYO1C HADHA SERPINC1 SIX1 LAMP2 HNF1A SOX9 SLC3A1 PMS1 FANCE CUL4B STAC3 IQSEC2 EXT2 SGCB ACADS NSUN2 TH PEX11B SLMAP GREM1 CDK4 A2ML1 SNAI2 MITF TNNC1 ECHS1 ATF6 FH CACNB4 HADHB ITK MYH7 PDGFRA MYH2 NDUFV2 VHL NRXN1 LARS2 SMAD4 BRIP1 LAMB1 BRAF NSDHL WDR45 USH2A SLC19A3 SLC52A2 MTFMT MYL3 WHRN FANCG ESPN SMARCA4 INS FLNC IDUA HGF ETHE1 FMO3 PSPH CSRP3 CDKL5 MTHFR SMAD3 AUTS2 AP3D1 TGFBR1 TMC1 KDM5C SYN1 SHANK3 KCNQ1 HSD17B4 NDUFA10 TPRN MYOM1 RELN GLA EXO1 DSC2 ACTA1 OTOG CDC14A RPL10 PRKAG2 BTD COL3A1 SLC26A4 SUCLA2 DSP HARS1 RIPOR2 TNNT3 GABRG2 PEX10 IL1RAPL1 PSD3 NDUFS7 SLC25A20 GP6 GNPAT COX15 P2RX2 TPM1 ABCG5 CLIC5 AQP5 SDHAF1 POGZ OTOA KCNJ10 GNMT KCNJ8 NDUFS1 IDS PTCH2 F13B MLYCD SRPX2 EYA1 F11 FGFR3 STK11 ENG RPS24 DEPDC5 MSH2 SLC22A5 MLH1 GATA2 NPPA PEX1 FKTN PLG SKI TACO1 SYP UBE3A SMARCE1 MBTPS2 LMAN1 EGFR GNB4 DNM2 RASA2 DNM1 FBN2 NBEAL2 FOXRED1 RAD51C SLX4 RINT1 HUWE1 TNNI3 SEMA4A PTPRJ PMS2 ANO5 TSC1 KRAS MYO1A QDPR PEX19 ACAD8 MECP2 LRTOMT CC2D1A NEXN ATP7B ARG1 XPC MRAS PSEN2 MUTYH SLC25A19 SCN3B BAG3 MYLK SLC6A4 SYNE4 GJB6 ABHD12 SLC16A2 RB1 SBDS PALB2 MAP2K2 WT1 MET SMC1A TNNI3K CISD2 SYNGAP1 PLA2G4A ACTN2 DMXL2 PEX2 MYH14 MYLK2 VPS8 GATM TDO2 ATM AFF2 ADCY1 CACNA1H FBN1 TCF4 MCM2 USH1G RAI1 SLC52A3 CCDC78 MYO6 CACNA1D CEP78 ERCC3 PROS1 PORCN HACD1 PNPT1 PCCB CACNA1C SMPX SERPINB6 CREBBP FOXG1 PEX3 GDI1 FAH MYO15A GJB2 CDH23 PEX12 CACNB2 POU3F4 HOMER2 JPH2 GRIN1 PDLIM3 FOXE3 FERMT3 GPD1L GATA3 PAH BMPR1A KLHL41 FANCL MSH6 SHROOM4 LYST SLC52A1 ETFB TNC AARS1 KCTD7 RDX HDAC8 BCKDHB ROR1 HNF1B ATP5MK USH1C PCDH15 SPTAN1 CEACAM16 BIN1 TP53 TMPO TMEM132E MED12 KARS1 RRAS EXT1 ETFDH SOX10 KCNE1 GJA1 PRODH2 F8 MYPN ADAR ERCC5 SCN1A PEX7 KCNJ11 MAP3K20 SPRED1 PQBP1 MIB1 TMPRSS3 F5 CLCN4 ATP6V1B1 SLC1A1 BRCA2 DIS3L2 ADAMTS13 SLC2A10 FOXI1 IARS2 KCNE3 HCN4 COL9A2 PIK3CA TCAP LZTR1 PTCHD1 MAT2A CHD8 ELANE RNF43 TTR GCDH KAT6B LOX PEX26 GRIN2B TBX20 WFS1 STIM1 NDUFV1 CRYM LBR BLM FGD4 HPS4 PRRT2 UBE2A RYR3 SLC25A22 MRE11 COX10 NLGN3 RAD50 GJB3 MBD5 VCL EEF1A2 ASNS SCN10A SGCA ARX FGG ELMOD3 CEMIP MAN1B1 ITGB3 POU4F3 PRKG1 KCNA2 CEBPA OFD1 ACADL GP9 TMTC2 WRN CYLD DTNA IVD CIB2 ACTG1 FANCA SMC3 EFEMP2 BRCA1 GLUL TRAPPC9 F2 CPT1A NEXMIF CPS1 HSD17B10 STXBP1 ALK KCNQ2 LOXHD1 PKD2 LMNA GEN1 CLN8 MYO9A TUSC3 CEP57 SIK1 PEX5 PKD1 POMGNT1 MYL2 GRXCR2 ARL13B BUB1B TMIE SLC36A2 SMS EPCAM ACADM DICER1 SCN2B GALNT12 TNNT2 RAB39B EARS2 AHCY COL2A1 MYL1 MED23 AIFM1 HPS3 MYH6 PEX6 F12 CBL MSH3 FTSJ1 CTH TRDN KCNQ4 PEX13 COCH SUOX PJVK GP1BA ARHGEF6 ZNF711 MTMR2 MYBPC3 EFHC1 MEN1 RPS10 PACS1 RUNX1 SCN9A SLC25A15 F9 PIK3R1 CTNNA3 EHMT1 KLF10 ASS1 FOXP2 BCKDK HPS1 VPS13B DSG2 KBTBD13 CLRN1 APOB PHGDH FGA PHF8 PROC CPT2 AP3B1 DHCR7 SLC26A5 DIABLO KCNT1 MMUT DCDC2 GJB1 ACAT1 ARPC1B NHP2 RBM20 CCDC50 AP1S2 SCN1B ORAI1 TRPM4 KCND3 POLE APC GIPC3 GCK TECTA PEX14 EDNRB DLG3 UQCRQ VKORC1 RAD21 SUFU OSBPL2 ATRX DDB2 HPRT1 SUCLG1 CABP2 GRIA3 GDAP1 RAD51D ARL2BP FKRP DMGDH SLC7A9 SIX5 SOS2 SPEG BGN MAT1A CLDN14 PRKCSH MYH11 GRIN2A NOTCH1 PLN NDUFA12 GBA1 ACVRL1 FANCF SLC25A46 NFKBIZ PCDH19 SLC9A9 SDHA CA5A CHEK1 ARID1B PNKP RANGRF MCCC1 PIGA SCO2 PET100 UPF3B MCPH1 BAP1 RECQL4 CALR3 KCNE5 AUH SCN4B ASL HRAS GNAO1 EPM2A AMT HARS2 ERCC2 FLAD1 F7 LGI1 PTCD3 PAK3 FLNA DBT MAOA ACTC1 TJP2 PRPS1 MSRB3 SEC61B SGCD CASK XRCC2 HOXA1 SLC2A1 ITGA2B NRAS ALMS1 MTM1 NAGS TCOF1 RYR2 CDC73 DYRK1A TJP1 KLHL40 BDP1 ALDH7A1 OTOF ALPK3 BRWD3 HMGCL HNRNPK ABCD1 MARVELD2 KITLG F13A1 LRRC10 CTNNA1 PURA L1CAM RASA1 GABRA1 C1QB BLK MFAP5 PTPN11 PSAT1 KYNU DIAPH1 NBN NHS SCARB2 FGB ACADVL PYROXD1 TNNT1 POLH PTPRQ CDH2 SURF1 FARS2 NDUFA9 FOLR1 EPHX1 MAGI2 OCRL ZDHHC9 F10 ADNP PRICKLE1 S1PR2 ACSL4 BSND TNNC2 GAMT HADH CHRNA4 SERPINB8 BCKDHA OAT WBP2 SOS1 HNF4A NDUFS4 HMGCS2 ETV6 SMARCB1 NDUFAF4 NGLY1 OBSCN HGD ANK2 ACTA2 MAP2K1
Column: 439_2022_2480_MOESM1_ESM.xlsx-Sheet1-Unnamed_12
Caption: Supplementary file1 (XLSX 2342 KB)

Genes (985): SYN1 BRAF HYDIN PLAG1 OAT ADSL SEMA3E GCK SNAP25 IL1B LRP1 SERPINB6 RIPPLY2 MID2 EHHADH IGF2 DBH CA2 GUCY2D UNC45B TSEN34 ADAM17 PDK3 ZBTB42 NEK1 ATP6AP2 PCLO FCGR3A ARHGEF10 EDNRB EPCAM NUS1 DUOXA2 CAMK2G BRIP1 KLKB1 PNP GBA1 NT5C3A PRDX1 FGF3 KCNT2 TENM3 CAV1 RASGRP2 PROS1 ARHGEF1 ROR1 PEX11B ABCA5 SKI PIEZO2 CYP11B1 NDUFB3 TRPV4 OPA1 RAPGEF2 DRD5 DNAAF4 IL17F NRAS PDGFRA FOXO1 SLC9A1 PSMB9 EMX2 LPP CEP19 BCO1 ATP13A2 HSD11B1 ERCC2 B2M DPM3 TRRAP ARNT2 LIPA ATXN10 GNRH1 GOT2 WAS STEEP1 MS4A1 MTPAP PIGA TTC8 RAG1 ETV6 CYB5A PRNP DALRD3 NOTCH3 FMR1 C19orf12 GM2A KCNE3 SLC14A1 POGLUT1 AHCY SUMO1 HCRT DYRK1A ADAM22 DEK CBS TPM3 ACTA1 EEF2 VWA3B KIF4A PLG PDGFRB LMO2 IL2RG FGF20 SIPA1L3 SH2D1A NDE1 CCDC88A FUT1 CFAP70 PAX7 EPHB2 OCA2 CSF1R PER3 CRYBA2 MAX MKRN3 TLR7 CLEC7A F11 WASHC4 TMC8 HCFC1 PDE6D PRDM8 OPN1LW SH3KBP1 METTL13 RFWD3 ASPSCR1 USH1C IL21R XRCC4 DSG1 LGR4 SGCE PHC1 GYG1 CLPX DRD4 SCNN1G ANTXR1 NIN ADRB1 SLC25A15 KIT LDLR KIF7 RARA EYA1 DOK7 NPHS2 IL12B HOXC13 TALDO1 HTT LCAT KIF1B ADCY6 INS PNPLA6 UQCC3 GNAQ FGFR1 HSPB3 IARS2 SCP2 GAB1 DCN GPD2 PLEKHM1 GNAO1 CRAT PEPD ABO TSC1 ARHGEF2 AHSG ITGA2B FANCA ERBB3 NLRC4 SYCE1 SLC26A5 CST6 CRYBB2 ATP2B3 BDP1 CAV3 ELP4 DLX4 MIF NDUFB9 L1CAM UBA5 SERPINC1 FHL1 SGCD HJV COL12A1 BCHE MAOA HBA1 FRMD4A APC2 COL11A2 KCNA4 C2 LCK HP TBX22 INTU HBB TRAF3IP2 ITGB2 ST3GAL3 OTOF HERC2 ACO2 MCM2 TNNI3 GAS2L2 SALL2 SLC25A32 LRRC8A JUP AHR MBTPS1 CYP17A1 DHDDS CALCRL IFT27 SLC26A3 CD247 DCAF8 MARS2 CHST11 MSR1 ZMYND15 PTPRF FIG4 ARL6IP1 EPS8 SLC2A1 ABCB4 SHH MPO ERGIC1 COL4A4 MAD2L2 CBX2 CDK5 ACKR1 MCM8 OFD1 PLEC KDF1 CRTC1 TAF1 NEK2 SIGMAR1 MRPS14 NSD1 LARS2 B3GAT3 MRPS28 CALR PLAU SYT14 MECP2 ADRA2C WIPI2 RBM8A HDAC6 ASPNAT NEFH RBMX SASS6 SLC9A9 RDH12 TNRC6A TOP1 GABRG2 NCAPH RAD21 RHOH SCN4A MTM1 RBM28 PEX3 CEP63 RPL35 COL13A1 ANG CNTN2 BRDT DGAT1 SLC26A2 MYC FSCN2 UFSP2 CENPT CLRN1 IL7 COL9A1 PLOD3 ACD PCCB MTHFD1 NDUFB8 ZBTB16 MME PTPRQ KDM6A GPC4 CLCNKA FGB CDC6 MRAP2 APCS COL4A3 TRNT1 DHTKD1 SETBP1 LIMS2 IFT57 IL18BP MRPS23 HYOU1 TXN2 GNPTAB NAGA AUTS2 NR2E3 TUBB2B APOB APOA5 HYAL1 WNT4 DSC3 CSF2RA CLCNKB ALB RPL26 DNA2 EIF4G1 TSGA10 TRAPPC14 WFS1 COL6A3 KRT1 KISS1R CST3 LHX4 CFI GLUL GNAI2 HNRNPH2 CFAP44 COA5 THSD1 RHCE CD3D AP3D1 RAC2 SERPINA3 SURF1 ARCN1 TWNK TRPV3 ADCY1 IDS PML KRAS FTH1 WDR45 LYRM4 CLIC5 ATP11C TSPEAR XK GJB3 ATP7A TG GDF5 STT3B PDE1C NDUFA13 ELMOD3 SMC1A CDH15 MRM2 LIM2 FARSA EMD HOXD13 VWF ACAT1 PNPLA8 MALT1 RS1 AKT1 PGM1 IMPDH1 PRKAR1A MBTPS2 CD4 LHB CDK6 ITPR2 EDC3 MPIG6B GPR143 TRIM36 COL3A1 CPT1C SLC16A12 HEXA SASH1 SAMHD1 STEAP3 TSR2 KRT71 PAH MAP2K1 KARS1 GPR88 SLC1A1 PNLIP MLLT10 RAG2 KMT2A PSMB8 NDUFAF2 PAX6 IL6R RDH11 CTH SPECC1L REN PSEN1 SDHB NDUFS8 AFP GALNS TIMM22 CYP21A2 SLC9A3 CPT2 ICAM4 GLB1 COX14 MCM6 JPH1 IFT43 APRT SIK3 BCR CASP8 PPA2 EPHX1 SS18 HOXA13 DCDC2 TK2 PICALM RABL3 HOXA2 TRIP4 BBS12 NKX2-5 IGSF3 COL6A2 STIL POF1B CACNG2 LTA CHCHD10 CCND1 RELB UNC119 ABCD1 SOS1 JAK1 BLNK GATB JAG1 TNF FOXI1 CA5A TSEN54 PPARG NDUFB10 TSC2 TDP1 CD8A SLC18A2 KISS1 DMPK DDOST MAPT BMS1 JPH3 CIDEC ZNF408 CRYBA1 PCNA SLC25A10 UCHL1 NTF4 SLC39A14 TRIM32 MID1 DYNC2H1 TUBB6 RC3H1 ACAT2 CD164 CARTPT CREB1 GOT1 PRPH2 CDH3 EYA4 MYH7 PHYKPL KDM5C SLC6A2 WNT3 CRBN GLUD1 ITM2B IGLL1 CDH1 CERS1 PSMB4 MYCN FLNA KCNA1 TNC COPB2 UBA1 BLOC1S6 CHST8 CEP43 PDGFB CDH23 DMD TUB BHLHA9 BBIP1 WDR19 ERCC1 COL4A6 PKP2 PMP22 CBFB HNRNPA2B1 SLC6A8 ESRP1 ELAC2 TAP2 NRIP1 PRKN RBP3 GAA COL4A1 MDM2 KDR RPL15 REEP1 FSHB NR4A3 PSAT1 CD40LG SET ITGB3 COX6A1 IL10RB IRF6 NUP205 EFNB1 RPL27 CP SOX3 FXR1 NAGLU BNC1 PNKP LPIN1 FBXO31 APOE XRCC1 MCPH1 TCOF1 EXT1 TFE3 MAP2K2 COL5A2 MYOD1 ENO3 APP BGN SLC25A20 TNFRSF4 GATAD1 RIPOR2 GCNT2 SLC25A21 DNAH1 EGF IRF7 PFKM GAD1 UBE3A TARS1 NPM1 GABRA1 POMK EPS8L3 ACHE SERPINF1 GATA4 KITLG ABCC9 CCDC88C AMBN DLX5 TXNRD2 KRT17 C4A NARS2 MDM4 ATPAF2 B9D2 SPRY2 SLCO1B3 POLG TARDBP BCL10 MANBA GRXCR2 SLC34A1 PRKCA PRF1 IRF2BP2 HABP2 IFNG CYBB HRAS VSX1 NEK9 SDHA BCL2 SCN8A GNRHR NGF TRPA1 NUP214 LRP4 GGT1 NDUFB11 AIPL1 RBPJ CASR DNAJC3 NUMA1 COL1A2 TRAF3 GLI3 YME1L1 CEP290 TERT TDRD9 FCGR2A CAMK2A REST PGR KRT13 IL31RA DPY19L2 MRTFA CYP19A1 RPL18 EPB41L1 TAL1 B9D1 LPAR6 PHKA1 SERPIND1 KRT4 SCN2A CNTN1 ATR C4B ASCL1 CLTC TGM3 MMP19 YEATS2 COL4A5 EGFR C3 HPGD INSR DBT COA3 CHP1 HOMER2 HARS2 CHRNB1 AVP RBP4 FGG USH1G CD59 RELA LARS1 AXIN1 SPTA1 ECE1 MSH6 TUFM H6PD IRF4 TAF4B CSNK2A1 MYL4 NOS2 SLC30A9 NUP155 CEBPA MET TDO2 NEK8 GLS GPX1 KRT16 GLI1 AMTN TAP1 KIF1A MSH5 DSP RPS17 SLC44A4 PIGT KIAA0753 CFB A2M LMAN2L SRC FBLN5 COG2 MYLK TH SRPX2 KIF14 PET117 RALGAPA1 TOR1AIP1 AK7 ACER3 REEP2 COQ7 ABCC1 PTH ODC1 TRIM44 XBP1 CPS1 MMP13 NDUFA12 GDF9 SEC23B DMXL2 EVC CREBBP TOP3A COL1A1 MEIOB EIF2AK1 MARK3 MMP14 F5 PGK1 XRCC2 CALCR TFAM FGFR4 IKZF1 MN1 TSHB SLC35A3 ACTB FUT2 TARS2 PPM1D TMEM107 ALAD KL CD207 SARS1 GJA1 PIK3R1 NF2 LMNB2 NUP37 SPATA16 NAT2 DACT1 TAL2 AMPD2 ICAM1 GK ZNF687 CFAP43 HS6ST2 ZCCHC8 APC PRSS1 UROC1 ABCD3 ADGRV1 PER2 ASNS ZNF513 EZH2 BMP1 ZFHX2 CIBAR1 COL11A1 LHX3 GSN MSH3 REPS1 USP45 PLCZ1 FBXO11 SOX5 PTPN1 SCNN1A SLC26A1 PRCC EIF4E GCSH MAPKAPK3 STAT5B KYNU DNAL4 ESR2 PBX1 GFI1 RNASEH1 VAX1 SEC31A LTBP2 CENPE AQP3 TFG KRT18 RPL35A RNPC3 CPAP KCNJ11 CAT ATP5F1A RSPO2 ASS1 TRPC3 FANCM EPO BCAT2 CBL ACACA FOLR1 WDFY3 GABRA5 PLD3 COCH PRKCD MATN3 SOD1 CFTR RP9 COX5A COL9A2 NUP133 MRPL44 MYH14 ALG2 NUP160 GUF1 SPNS2 CYLD STUB1 NOL3 GAL CYP2B6 FUCA1 MYH11 MBL2 SLC11A1 PPM1K RPS15A ALDH18A1 TCN2 WT1 MRPL12 MCM5 SOX10 ROM1 SLC26A4 COX8A NDUFV2 PCK1 PLCB3 CSRP3 HEPHL1 ATG5 CCNK MOG NPC1 CTSB NONO INTS8 F8 NEXMIF SLITRK1 IFT74 MEN1 CITED2 KDSR ALG14 MEFV RAP1GDS1 MMP2 CTNS CHRND CCDC78 OTC DNM2 F9 NR0B1 MDH1 MIP NCAPD2 ABL1 TCTN2 LEP ADD3 ALDOA NTRK1 CHRNG NLRP1 TMEM67 COXFA4 TAF15 IGF2R ZIC1 IL21 IFNAR2 CNKSR2 ESPN CHRNB2 SLC52A3 NUP107 FLI1 AK1 WDPCP MRPS7 MKS1 BCAM
Column: 439_2022_2480_MOESM1_ESM.xlsx-Sheet1-Unnamed_28; 439_2022_2480_MOESM1_ESM.xlsx-Sheet1-Unnamed_30
Caption: Supplementary file1 (XLSX 2342 KB)

Paper: PMC9638226
